Source: Rummagene, which extracts columns of genes from supplementary tables. Genes are given as human symbols even where the study used another organism, and not in the table's order.

Genes (5): ESPNL HPS1 MAK16 PRR5 TCTN1
Column: Table_4.XLSX-G-enrich_CC-geneID
Caption: cellular components. Only one GO term (GO:0031094) exhibited a P-value of less than 0.05 (**Supplementary Table 4**)  Click here for additional data file

Genes (30): ALG12 ARG2 ATP2A2 CD48 CLK1 ESPNL F2R FAABTP GPATCH3 HCLS1 HPS1 HSPA14 LY86 MAK16 NDUFB4 NIF3L1 PRCP PRR5 RPAP3 RPIA SLC35A5 SMYD5 TBL2 TCTN1 TMEM242 TREM1 TTC27 UMPS VAMP5 VPS72
Column: fgene-11-562855.nxml--Gene
Caption: P-value of less than 0.05 according to four types of gene-level enrichment analysis methods (**Table 2**)  51 genes with P-values of less than 0.05 according to four independent gene-level LOF variant enrichment analysis methodsCD48ESPNLPRCPF2RTCTN1HPS1VPS72GPATCH3RPAP3TTC27TBL2ALG12NIF3L1CLK1LY86HSPA14SMYD5HCLS1MAK16TMEM242NDUFB4TREM1ARG2UMPSSLC35A5RPIAVAMP5PRR5ATP2A2TMEM19

Genes (77): ANXA1 CRIP1 FAU GMFG IFI6 IFIT2 IFITM1 IGLL1 ISG15 JCHAIN MX1 MYL6 PPIA RNASE6 RPL10 RPL10A RPL11 RPL12 RPL13A RPL14 RPL17 RPL19 RPL21 RPL22 RPL23 RPL26 RPL27 RPL27A RPL28 RPL3 RPL30 RPL31 RPL32 RPL35 RPL36 RPL36A RPL37 RPL37A RPL38 RPL39 RPL6 RPL7 RPL7A RPL9 RPLP0 RPLP1 RPLP2 RPS10 RPS11 RPS12 RPS14 RPS15 RPS15A RPS16 RPS17 RPS2 RPS20 RPS21 RPS24 RPS25 RPS27 RPS27A RPS29 RPS3 RPS7 RPS8 RPS9 S100A11 S100A12 S100A8 S100A9 SRGN TCN1 TMSB10 TMSB4X TPT1 UBA52
Column: Table_2.XLSX-up-regulated-supplementary_table2_significant_changes_in_transcript_abundance_between_two_cattle_breeds
Caption: genes were observed to be upregulated, and 21 genes were observed to be downregulated (**Supplementary Table 2**)  Click here for additional data file

Genes (25): ADGRE5 AHNAK ATP5IF1 CD74 COTL1 EEF2 ETS1 GNAS HBB ITGB2 KLF2 LAPTM5 MPIG6B MYL9 PABPC1 PF4 PSAP PTPRC SCN2A SH3BGRL3 TAPBP TGFB1 TLN1 TUBB1 ZYX
Column: Table_2.XLSX-down-regulated-supplementary_table3_significant_changes_in_transcript_abundance_between_two_cattle_breeds
Caption: genes were observed to be upregulated, and 21 genes were observed to be downregulated (**Supplementary Table 2**)  Click here for additional data file

Paper: PMC7670488
